Paper: PMC9278967
Gene lists read by software from the paper's tables and supplementary files (Rummagene). Names were converted to human gene symbols, whatever the organism studied; row order is not kept.

Column: KBIE_A_2038434_SM4378.docx-0-Gene
Caption: Supplemental Material  Click here for additional data file
Genes (8): CACNA1C, DDIT3, DUSP2, FOS, GADD45A, HSPA1A, HSPA6, JUN
